Gene lists read by software from the paper's tables and supplementary files (Rummagene). Names were converted to human gene symbols, whatever the organism studied; row order is not kept.

Genes (13): PSMD1 RPS13 RPS15 RPS16 RPS17 RPS18 RPS19 RPS20 RPS21 RPS23 RPS24 RPS25 RPS5
Column: sbae010_suppl_supplementary_tables.docx-1-; sbae010_suppl_supplementary_figures.docx-1-

Paper: PMC11283196
